Source: Rummagene, which extracts columns of genes from supplementary tables. Genes are given as human symbols even where the study used another organism, and not in the table's order.

Genes (15): DHX58, TLR5, NOD2, TLR3, NLRP4, TLR4, STING1, CD209, TLR8, NLRP3, IFIH1, TLR7, AIM2, TLR9, NOD1
Column: biology-12-00499.nxml--PRRs
Caption: as monomeric structures or form homo- or heterodimers with receptors of the same group (**Table 1**)  Pattern recognition receptors and their ligands according to their relationships to subcellular structuresTLR1/TLR2TLR2/TLR2TLR2/TLR6TLR2/TLR10 *TLR4TLR5TLR10/TLR10 *TLR11 ** (mouse, rat)Dectin 1Dectin 2Mannose receptorDC-SIGNMincleMannan-binding lectinGelectin 3TLR3TLR7TLR8TLR9NOD1NOD2NLRP3NLRP4AIM2RIG1MDA5LGP2STING

Paper: PMC10135864
